Paper: PMC7937924
Gene lists read by software from the paper's tables and supplementary files (Rummagene). Names were converted to human gene symbols, whatever the organism studied; row order is not kept.

Column: fimmu-12-592303.nxml--Variable_name
Caption: analysis which included three additional genes (PLCB1, NLRP1, and SDC4) apart from the DEGs (**Table 1**)  Top consistently chosen variables across foldsRETNIL1R2PRISM Score**SDC4*#TGFBICEACAM8MMP8ELANE (ELA2)CLEC5A*TCN1*CEP55MMEMS4A3*DEFA4HCAR3*LCN2OLAH*OLFM4LTFPLCB1*#NLRP1*#
Genes (11): CEACAM8 LTF MME OLFM4 IL1R2 LCN2 MMP8 TGFBI RETN DEFA4 CEP55

Column: Data_Sheet_1.xlsx-Table_2-Table_2_Differentially_expression_genes
Caption: characteristics of all patients with a complicated or uncomplicated course outcome are provided in **Supplementary Table 1A**  Click here for additional data file
Genes (17): TGFBI MMP8 DEFA4 ELANE RETN HCAR3 LTF CEP55 TCN1 MME MS4A3 CLEC5A OLAH IL1R2 OLFM4 CEACAM8 LCN2

Column: Data_Sheet_1.xlsx-Table_6-Unnamed_1
Caption: characteristics of all patients with a complicated or uncomplicated course outcome are provided in **Supplementary Table 1A**  Click here for additional data file
Genes (12): CEP55 RETN CLEC5A OLFM4 LCN2 MMP8 MME HCAR3 OLAH NLRP1 PLCB1 LTF

Column: Data_Sheet_1.xlsx-Table_6-Unnamed_2
Caption: characteristics of all patients with a complicated or uncomplicated course outcome are provided in **Supplementary Table 1A**  Click here for additional data file
Genes (19): TGFBI TCN1 IL1R2 LCN2 MME MMP8 CEACAM8 RETN OLFM4 LTF SDC4 NLRP1 MS4A3 CLEC5A HCAR3 PLCB1 CEP55 OLAH DEFA4
